Paper: PMC6142401
Gene lists read by software from the paper's tables and supplementary files (Rummagene). Names were converted to human gene symbols, whatever the organism studied; row order is not kept.

Column: 12859_2018_Article_2338.nxml--Direction
Caption: GSE13159 contains patient samples from 18 different classes of leukemia. Table **2**  FC-based SVM Classification Confusion Matric (GSE13159)GS/CallC1C2C3C4C5C6C7C8C9C10C11C12C13C14C15C16C17C18
Genes (18): EIF1AY, ZFY, SPESP1, NLGN4Y, KDM5C, USP9Y, DDX3X, PRKX, ANOS1, KDM5D, NLRP2, ZFX, PUDP, UTY, TXLNG, DDX43, KDM6A, DDX3Y

Column: 12859_2018_Article_2338.nxml--Class_Prediction
Caption: GSE13159 contains patient samples from 18 different classes of leukemia. Table **2**  FC-based SVM Classification Confusion Matric (GSE13159)GS/CallC1C2C3C4C5C6C7C8C9C10C11C12C13C14C15C16C17C18
Genes (11): C9, C5, C3, PLAC8, C4A, SUPT20H, BBS9, C6, C2, C12orf57, C7
